Paper: PMC9687288
Gene lists read by software from the paper's tables and supplementary files (Rummagene). Names were converted to human gene symbols, whatever the organism studied; row order is not kept.

Column: bioengineering-09-00635.nxml--Description
Caption: therefore, we summarize the current available CD markers as potential targets for leukemia treatments (**Table 1**)  CD markers as therapeutic target for leukemia treatmentCD33CD44CD47CD117CD123CD134CD170CD19Highly expressed on leukemic cells from most R/R B-ALL patients.CD20
Genes (8): CD19, CD33, CD44, CD47, IL3RA, KIT, SIGLEC5, TNFRSF4
